Paper: PMC12059321
Source: Rummagene, which extracts columns of genes from supplementary tables. Genes are given as human symbols even where the study used another organism, and not in the table's order.

Column: mmc1.docx-1-PRIMARY; mmc1.docx-2-RELAPSE; mmc1.docx-4-Gene_Name
Genes (6): METTL14, FTO, IGF2BP1, METTL3, IGF2BP3, ALKBH5
